Paper: PMC3805024
Gene lists read by software from the paper's tables and supplementary files (Rummagene). Names were converted to human gene symbols, whatever the organism studied; row order is not kept.

Column: v1.xml-Table_1-COPD_subject
Genes (8): C4A, C5, C3, C6, C7, C12orf57, C9, C2
